Source: Rummagene, which extracts columns of genes from supplementary tables. Genes are given as human symbols even where the study used another organism, and not in the table's order.

Genes (96): SRGN, KIF9, SOD2, GSTA1, SERF2, CCDC170, CFAP53, MORN5, SRI, FTH1, DYNLRB2, LCP1, FAM216B, H2AJ, SPMIP6, SELENOP, H3-3A, CIMIP1, COX7B, ECRG4, VCAN, S100A12, NME5, C11orf97, ITM2B, GABARAP, LAMTOR4, GSTP1, B2M, PTGS2, GABARAPL2, PRR13, MRPS31, IFITM2, IL1R2, SPARCL1, COX6C, CIB1, MXD1, IFT25, LITAF, DPY30, CFAP144, RNF149, NAMPT, HINT1, PIERCE1, LYZ, ARLN, H3-3B, ENKUR, RGS2, TSTD1, NDUFA1, UQCRQ, NUCB2, PRKDC, CLXN, H1-2, H1-3, CFAP276, CALM1, TUBA1A, ARHGAP15, GPX4, PDE4B, CIMAP1B, PTPRC, CXCL8, ATP5IF1, BCL2A1, S100A11, HSP90AB1, LGALS3, AQP9, FAM229B, GCA, HBG2, CAPSL, SRP14, DYNLT2B, TXNIP, MICOS10, IFITM1, NDUFC2, POLR2I, H1-4, CFAP300, CETN2, HACD4, MT-ND2, PRDX5, DYNLL1, S100A8, CFAP90, DYNLT1
Column: 42003_2024_6111_MOESM4_ESM.xlsx-Sheet1-Ciliated_cell

Genes (97): OSCP1, FAM229B, CFAP157, TSPAN1, C6orf118, CCDC78, PRDX5, ELF3, PRR29, CKB, TMEM231, DLEC1, ZMYND10, CFAP73, ROPN1L, SSBP4, PIERCE1, CES1, CCDC17, CYP4B1, HSP90AA1, LRRC23, RRAD, CAPS, UBXN11, TUBB4B, GDF15, ODAD1, RSPH1, TMEM190, VWA3A, ALDH3B1, LDLRAD1, TEKT2, ATP5IF1, CIBAR2, RSPH9, CAPSL, TEKT1, AGR3, LRRC46, UFC1, CD59, P4HTM, CIMIP1, TUBA1A, DRC1, RUVBL2, WDR38, FXYD3, DNALI1, CIMIP2B, FABP6, NUDC, SNTN, SLC44A4, CETN2, FOXJ1, MORN5, DNAAF1, IGFBP7, IGFBP2, CDHR3, CIB1, MORN2, CIMAP3, SPMIP6, MAPK15, SAXO4, SMIM22, CFAP210, CIMAP1B, ECRG4, TPPP3, CDHR4, EFHC1, CFAP276, CFAP90, WDR54, CRIP1, POLR2I, PLPP2, PSENEN, DNAI2, MS4A8, DRC3, CFAP100, GSTA1, CCDC170, CLDN3, CLDN4, DYNLRB2, ERGIC3, CFAP144, DYNLL1, B9D1, HOATZ
Column: 42003_2024_6111_MOESM4_ESM.xlsx-Sheet1-Unnamed_1

Genes (100): CYB5A, MMP7, RPS18, RPL28, CP, TM4SF1, RPL12, TFF3, C3, XBP1, RNASE1, RPS28, KRT17, LTF, RPL34, C16orf89, RPL18, RPL10, SAA2, MUC5AC, PIGR, NME2, CST3, TGM2, RPL24, TSPAN8, RPL36A, RPLP1, TACSTD2, SOX4, RPS3, MGST1, EMP1, SFTPB, RPL32, CEACAM6, RPL7, RPS24, RPL14, S100P, RPS23, MUC1, KLF4, STEAP4, FABP5, TMEM45A, RPL7A, KRT19, RPS4X, MGP, SCGB3A1, BPIFB1, KLK11, MUC5B, VMO1, KLK10, RPL11, LCN2, RPL26, RPL5, RPS14, AKR1C1, RPL41, RPL22, RPS15A, PHLDA2, RPL37, CXCL1, CXCL6, RPL30, RPS27A, WFDC2, SAA1, SERPINB3, RPLP2, RPL39, RPS13, PRSS23, MSMB, RPL8, RPS21, S100A14, CXCL17, SLPI, S100A2, CYP2F1, AQP5, IGFBP3, FOSB, KRT7, RPL35A, SCGB3A2, CXCL2, SSR4, JUND, ZG16B, RPS12, RPS2, SCGB1A1, ASS1
Column: 42003_2024_6111_MOESM4_ESM.xlsx-Sheet1-Unnamed_2

Genes (93): SGPP2, NXN, DCDC1, ULK4, NEK10, NR3C2, BBS9, EXOC4, PTPRT, SAMD4A, P3H2, SPIDR, VCL, PARD3, MBNL1, MAPK10, WWOX, BICC1, RP1, THBS1, AGBL4, NAALADL2, MYOF, WWTR1, TMEM232, BCAS3, MAGI1, ESRRG, NFKB1, PDE4D, USP6NL, LPP, SDK1, PTPRK, SOX5, KIAA0825, FHIP1A, FREM2, LRBA, ALCAM, SLC20A2, LARGE1, PPP1R9A, MACC1, PTPRM, EXT1, ZSWIM6, IMMP2L, TEAD1, DLG2, TJP1, ZBTB20, PDGFC, DMD, CFAP54, MECOM, PTPRD, NEDD4L, HIVEP2, RFX3, MAML2, UTRN, PACRG, ATP11A, ADGRG6, EML4, CREB5, RAD51B, AOPEP, CFAP299, MCU, AUTS2, GLS, LMNTD1, PSD3, ADAMTS9, HOMER1, FHIT, MYO1E, KIAA1217, DNAH7, ANK3, ITGA2, FOXP2, MAST4, RAI14, IGF2BP2, STK33, TRIO, CCSER1, DNAH11, FGF14, GPC5
Column: 42003_2024_6111_MOESM4_ESM.xlsx-Sheet1-Unnamed_3

Genes (98): PARM1, FTL, NNMT, CCN1, CD74, ABCA3, C16orf89, HOPX, MALL, RPS27, RPL3, ADGRF5, C11orf96, DLC1, ICAM1, TCIM, AK1, TMEM243, PTPRG, EEF1A1, SFTPB, LRRK2, AKAP13, NAPSA, CTSH, ROS1, RPLP0, SFTPA1, SFTPA2, DCXR, LAMP3, BMP1, PEBP4, TUBA1C, CACNA2D2, TTN, SELENBP1, PGC, MUC1, CCDC141, ALPL, SFTPC, MBIP, CLDN18, C4BPA, TNFRSF12A, ETV5, FABP5, RPL10A, ERRFI1, ZNF385B, TESC, RPS6, S100A14, DMBT1, SNX25, SFTPD, WIF1, C3, RPS18, FASN, TANC2, AQP3, AGBL1, F3, KRT17, ENO1, RNASE1, HNRNPA1, FMO5, CXCL2, CA2, SFTA2, PLD3, PLA2G1B, LPCAT1, STEAP4, EEF2, CD63, AFF3, NFKBIA, AQP1, DRAM1, MACROD2, SLC34A2, TPT1, MFSD2A, AGTR2, RPS9, DBI, NPC2, SERPINA1, TMEM163, TKT, RACK1, RPS4Y1, DUSP6, ACOXL
Column: 42003_2024_6111_MOESM4_ESM.xlsx-Sheet1-Unnamed_4

Genes (94): LIMCH1, MAP2, PHACTR1, COL4A3, TNNC1, CPM, VEGFA, PPFIBP1, DAPK2, COL4A2, FMO2, CAV1, S100A10, BCAM, CLDN18, LAMA3, DLC1, MSLN, KRT7, ANXA3, UPK3B, PCYOX1, EMP2, SEMA3B, GJA1, NDNF, DST, AHNAK, PHLDB2, HPCAL1, CAV2, SFTA2, CADM1, TIMP3, DENND3, APBB2, MS4A15, ARHGEF26, EPB41L5, TSPAN13, RTKN2, CLIC3, CLIC5, PAPSS2, LMO7, HOPX, GPC5, ADIRF, NPNT, NCKAP5, RANBP17, AGER, ROR1, C4BPA, WWC2, P3H2, GPM6A, ANOS1, GPRC5A, SPOCK2, SAMD4A, ADAMTSL1, ENTREP1, MYL9, COL4A4, RAB11FIP1, CEACAM6, TNS1, GRK5, MYO1B, SEMA5A, CD151, SUSD2, SCEL, MGLL, RBMS3, MAGI3, HBEGF, COL12A1, PALM2AKAP2, GAS6, EPS8L2, SLC39A8, RNASE1, ANKRD29, ST6GALNAC5, ATP11A, AQP4, KHDRBS2, PLS3, CRYAB, COL8A1, ABCA1, ANKRD1
Column: 42003_2024_6111_MOESM4_ESM.xlsx-Sheet1-Unnamed_5

Genes (98): RPL10A, RPS4Y1, LAMA4, DCN, RBP1, GPC3, CCL2, A2M, PIEZO2, COL1A2, EIF3E, COL1A1, ADGRB3, TUBB, NALF1, OLFML3, POSTN, RPLP0, ZFP36L1, CNTNAP2, OGN, ID1, CDH11, RPS18, SPARC, PLEKHH2, ROBO2, RSPO2, COLEC12, COL14A1, SERPINH1, FBLN1, MT1X, TCF21, ID3, MFAP4, CCBE1, RACK1, COL6A2, FHL1, LTBP4, HSPB6, ROR1, THBS1, HBG2, MAGED2, GYG1, ADH1B, PLXDC2, COL6A1, SFRP2, ARHGAP28, RARRES2, C1S, LUM, CFD, MGP, MYLK, COL5A2, MT2A, WNT2, ELN, C7, HNRNPA1, PTGDS, LHFPL6, LSAMP, FN1, MEOX2, RPL3, NREP, COL3A1, SULT1E1, PCOLCE, LGALS1, VCAN, BEX3, PRKG1, VIM, PLPP3, MT1M, MMP2, SELENOP, MDK, ITGA8, PLAC9, MEST, RTL8C, NPM1, ADAMTS1, SPARCL1, AKAP12, CXCL12, COL6A3, MFAP2, ITM2C, ZNF385D, CALD1
Column: 42003_2024_6111_MOESM4_ESM.xlsx-Sheet1-Unnamed_6

Genes (99): H2AX, DTYMK, TESC, NPM1, PTTG1, RPLP0, FBLN1, TNFRSF12A, ID3, RPS2, BEX3, STMN1, CDC20, RANBP1, HMGN1, RPL3, TPX2, SPARC, RPL7A, TYMS, GHRL, RPL10A, MKI67, CCNO, MIF, NR4A1, CKS2, RAN, HMGA1, RACK1, KPNA2, TUBA1B, RPS18, CDC20B, DIAPH3, H2AZ1, PRC1, MDK, GAPDH, EEF1B2, TAGLN, RPS6, HMGB2, ACTB, GGH, PKM, ASPM, MAD2L1, ISYNA1, CDK4, RPS4Y1, CENPF, CENPW, NUCKS1, EEF1G, ZWINT, CDK1, CCNB2, TMSB10, H4C3, CALR, TUBA1C, TUBB, CKS1B, PGAM1, LDHA, NPC2, ENO1, UBE2C, HMGN2, CCN2, ILF2, TOP2A, PCLAF, RPL15, CCN1, TMEM106C, SMC4, RPS19, CCNB1, ANP32B, NUSAP1, PPIA, EDN1, HNRNPA1, TPI1, HMGB1, MFAP2, TMSB15A, KRT17, RRM2, UBE2T, NREP, PHGDH, ARL6IP1, RPS3, CSRP1, PRDX2, ACTG1
Column: 42003_2024_6111_MOESM4_ESM.xlsx-Sheet1-Unnamed_7

Genes (91): JMJD1C, CAPN8, L3MBTL4, NCKAP5, CDK14, TANC2, RASEF, PTPRK, PTPRD, EMP1, SMYD3, EXT1, PDLIM5, ERBB4, ARFGEF3, ALCAM, PELI1, CD55, SAMD12, LPP, SLC12A2, RBMS3, STK3, ALDH1A3, UNC13B, PCSK5, DPYD, GLUD1, HIVEP2, FRK, CAMK1D, SEMA4A, FNDC3B, MAST4, OSMR, GLIS3, SGMS2, DCLK1, NEBL, MACC1, CHD2, FHIT, ZBTB20, EFNA5, TRIO, LMO7, INPP4B, CTNNA1, PDE4D, MECOM, SLC4A4, SDK1, AHR, HDAC9, ANKRD28, ADK, EPS8, PLCL1, TAF4B, NBEA, FAF1, NEDD4L, COBLL1, PARD3B, RIMS1, IL1R1, CATSPERB, GMDS, PPM1L, TLL1, MLLT3, MET, MYO6, FOXN3, BMPR1B, PPP3CA, NRXN3, ZSWIM6, ARHGAP42, S100A8, ANKRD36C, MUC5AC, SH3RF1, KIAA1217, SNTB1, THRB, RAD51B, CCSER1, AKR1C1, LYN, CP
Column: 42003_2024_6111_MOESM4_ESM.xlsx-Sheet1-Unnamed_8

Genes (92): PKN2, CELF2, NMRK1, LPL, MYLK, DOCK4, PRDM6, PRKCB, NALF1, EIF3E, NREP, LMO4, CES1, MXRA8, FMO2, ZEB2, PPP1R3C, S1PR1, CCBE1, HIF3A, BMP5, NKAIN2, RORA, COL6A3, RARRES2, CIRBP, SMPDL3A, FGFR4, DACH1, FAT3, PLXDC2, CLASP2, VEGFD, A2M, THSD7A, WNT2, FN1, CA3, ARHGAP28, NTNG1, MFAP4, EPHX1, GPC3, PIEZO2, BMPER, ADH1B, LURAP1L, ABCA6, GDF10, SLC40A1, KIAA0408, ENPP2, LIMCH1, RSPO2, CAV1, ROBO2, SLIT2, CACNA1D, ENAH, LAMC1, MAF, FNIP1, DYNC1I1, ADAMTS12, ZYX, MACF1, SELENOP, OLFML3, CACNB2, MAST4, TCF21, LUM, DST, FABP7, ASPA, ITGA8, GUCY1A1, PDK4, GULP1, VCAN, ZNF385D, SNAI2, FREM1, WWOX, DLX5, GNAI1, AOC3, POSTN, COL21A1, PLEKHH2, MEOX2, ELMO1
Column: 42003_2024_6111_MOESM4_ESM.xlsx-Sheet1-Unnamed_9

Genes (95): CELF2, AFF3, PTPRG, TCF4, FBXL7, BICC1, MED13L, WWOX, DOCK4, UNC5C, PRICKLE2, ROR1, ELMO1, ITGA8, MAGI2, TMTC2, DACH1, ZNF385D, SPATA6, SDK1, GABRG3, SCN7A, LSAMP, NLGN1, DLG2, MEIS1, ZEB2, MAML2, CACNA1C, PDZRN3, ZBTB20, FAT3, SSBP2, PDE4D, IMMP2L, CDH12, DST, NFIA, ARHGAP6, PLXDC2, ARHGAP28, NCOA1, CACNB2, ABI3BP, EXT1, BMP5, ADGRL2, ATXN1, RBMS3, SOX5, TTC28, PIEZO2, ADGRB3, NKAIN2, COL24A1, RORA, MAST4, CDK14, EXOC4, CCBE1, NAALADL2, PTPRD, CNTNAP2, PCDH7, PDE3B, AUTS2, BNC2, ARID1B, LAMA2, ZFPM2, UNC13C, NALF1, GPC6, ROBO1, CDH11, MBD5, CACNA1D, SBF2, HPSE2, ANGPT1, SLIT2, PTPRM, DPYD, PLEKHH2, PARD3B, PARD3, PRKG1, LRMDA, SETBP1, H2AC6, LRP1B, ROBO2, MACF1, FRMD4B, ANK3
Column: 42003_2024_6111_MOESM4_ESM.xlsx-Sheet1-Unnamed_10

Genes (99): JUN, ATF3, SOD2, HSP90AB1, UBC, HNRNPA0, GLA, SLC2A3, GEM, FKBP4, ARL4D, DUSP1, UBB, LDHA, NFKBIZ, HSPA8, H2AX, ID3, CCL2, ACTG1, MT2A, SRSF7, SOCS3, NR4A1, HES1, RHOB, JUNB, JUND, DNAJA1, HSPA6, CISH, FOSB, XBP1, CDKN1A, TUBB4B, CACYBP, MAFF, PHLDA1, HSPB1, HLA-E, CRY1, EIF4A3, LMNA, SOCS1, BAG3, CEBPD, TUBA1A, MARCKSL1, THBS1, SERTAD1, DNAJB1, SERPINE1, CXCL2, BRD2, DNAJB4, HSPE1, MYADM, KLF10, MLF1, ZFP36, HSP90AA1, KLF6, ICAM1, ZFAND2A, HSPA1A, KLF4, HSPA5, IRF1, GADD45B, BTG2, HSPA1B, IER3, HSPD1, MCL1, NAMPT, IER2, PNRC1, EIF4A1, ADAMTS1, CCN1, CRYAB, TNFAIP6, CKS2, STAT3, TRIB1, NFKBIA, ACTB, EGR1, SERPINH1, CSRNP1, PPP1R15A, HSPH1, ID1, ELOVL5, FOS, MYC, ERRFI1, CCNL1, CCN2
Column: 42003_2024_6111_MOESM4_ESM.xlsx-Sheet1-Unnamed_11

Genes (99): COL5A1, CCDC102B, PCOLCE, COL1A1, THBS2, IGFBP6, FBN1, SCARA5, THY1, SERPINF1, DLK1, LHFPL6, CTSF, DCN, TNXB, SOD3, IGF2, COL6A2, FLRT2, RARRES1, ANXA1, SVIL, S100A6, EBF1, CPE, BGN, CRABP2, CHRDL1, IGFBP3, TENT5A, ASPN, OSR1, COL3A1, TGFBR2, CD34, PODN, SERPING1, ADAMTSL3, MGP, IGFBP5, C7, C1QTNF3, HTRA3, SRPX, PAMR1, PRRX1, SULF1, CLEC3B, PTGIS, OGN, PRELP, SFRP2, CLU, AKAP12, PIK3R1, SPARC, TXNIP, PI16, ITM2A, PLAC9, PDGFRL, TIMP1, MFAP5, ABCA10, CCDC80, ANGPTL1, COL5A2, PDLIM3, PID1, AHNAK, FSTL1, ADAMTSL1, LOX, GSN, CFH, CLDN11, EMP1, GPC6, CFD, IGFBP7, ISLR, ELN, CST3, FBLN5, COL1A2, C1R, SPON2, C1S, ADIRF, FBLN2, PI15, GPX3, COL12A1, IGFBP4, FBLN1, C3, PPIC, RCN3, ZFPM2
Column: 42003_2024_6111_MOESM4_ESM.xlsx-Sheet1-Unnamed_12

Genes (98): ACTA2, LMCD1, LDHB, CCND1, IGSF1, SLC25A5, TYMS, MCM7, TPI1, CHN1, RND3, HMGB1, SNRPD1, CNN3, RPS2, CCDC68, RPL12, CDCA7, ZWINT, TPST2, PRAG1, IER3, PLPPR4, MCM3, PPIA, FAM162B, PFN1, RPL4, ACTN1, RPSA, MT-CO1, EIF4A1, SLC25A6, PTMA, DACH2, LSM4, EEF1B2, PLS3, CXCL14, YBX1, MDFI, CKS2, ID1, PGAM1, PTCH1, ENO1, UHRF1, RPL36A, NME4, SDC2, CENPV, TUBA1B, TMSB15A, PRDX2, MARCKSL1, SYT1, PARP1, BZW2, CENPK, MT2A, NME2, NR4A1, NME1, EYA4, RPLP0, SLC4A4, TCIM, STC1, NASP, ENC1, RAN, ISYNA1, LDHA, MCM5, GINS2, LXN, PAFAH1B3, HOXB5, DUT, ETS2, CDK4, PKM, PCLAF, STMN1, RANBP1, TUBB, RPLP1, GAPDH, HNRNPA1, DNMT1, SLC2A3, RPS17, SOSTDC1, CFL1, RPS6, MIF, MFAP2, TPM1
Column: 42003_2024_6111_MOESM4_ESM.xlsx-Sheet1-Unnamed_13

Genes (96): LTBP1, CCDC85B, TENM3, FOS, ARHGAP29, LMNA, LY6H, DOK5, PDLIM3, FBN2, GFRA2, EYA4, VSTM4, CPE, NR4A2, SERPINF1, TGM2, PTN, CSMD1, PRSS23, MMP2, TLE1, GADD45B, OGN, ZFP36, PMP22, TNC, CCN2, TIMP3, IGFBP5, MGP, RHOBTB3, BACE2, MECOM, HSPB6, ASPN, NR4A1, IER2, NBL1, COL4A6, MYL9, CFH, SVIL, ZEB1, SLITRK6, DEPP1, MYH10, CRABP2, IL11RA, KLF10, WWTR1, GLT8D2, TENM4, CCND2, MATN2, ANXA6, SEMA3E, JUNB, CD82, CCDC80, MEST, PLAC9, BGN, CSRNP1, TGFB3, LBH, CDKN1A, CXCL14, LITAF, CLU, EGR1, ZFHX3, BMP4, EFNB2, RAI14, SOCS3, GADD45A, ELN, IGF1, NTF3, COL13A1, TRPS1, SPON1, TSC22D1, NCALD, PLD3, A2M, NKAIN4, WIF1, MFAP2, ETS2, BTG2, DUSP1, FGF7, PLCB4, FBN1
Column: 42003_2024_6111_MOESM4_ESM.xlsx-Sheet1-Unnamed_14

Genes (96): SCRG1, DLK1, TENM3, SPARC, FMOD, ELN, FBN2, BMPER, SNORC, COL9A3, ADCY2, ROR2, AMOTL1, ABTB2, BNC2, FNDC3B, FRZB, SOX5, TMEM100, NTRK2, ERG, CSPG4, ENPP2, GPC6, PENK, COL11A2, S100A1, FGFBP2, PLCB4, MECOM, MGP, CST3, ITGA10, FMNL2, RHOBTB3, ZBTB20, UCMA, ECRG4, TRPV4, BGN, TNFRSF11B, COL2A1, FIBIN, PRELP, KCNT2, CPE, FRY, SOX6, FSTL1, ADAMTSL3, COL11A1, CLU, COL9A1, RARG, ZNF385B, MATN3, ACAN, CAPN6, EDIL3, STK39, PLCB1, PTN, CSGALNACT1, DMD, SOX9, ADGRL3, PDE4DIP, PDE7B, COL27A1, CFH, FGFR2, BOC, CNMD, HPD, S100B, IGF2, PSD3, CHAD, COL9A2, HAPLN1, NPAS3, EPYC, MATN4, CRISPLD1, WIF1, PRRX1, ANK2, GRIK2, PAPSS2, THSD4, WWP2, MIA, XYLT1, ADGRA3, SDK2, MATN1
Column: 42003_2024_6111_MOESM4_ESM.xlsx-Sheet1-Unnamed_15

Genes (93): NELL2, ARFGEF3, PCSK1N, KCNQ5, GAP43, DPYSL3, MAP1B, GAL, CHRNA3, ZNF804A, CRYAB, ASTN2, SYN2, AKAP6, RBMS3, RIMS2, PTPRZ1, CDH6, FRY, RHOB, NCAM1, SEMA6D, STMN2, CHL1, CADM1, RTN1, ALDH1A1, KIF13B, TUBB2B, TUBB3, SLC8A1, EML5, TUBA1A, DPP6, GRIK2, MLLT11, MAP2, STMN4, CTH, NNAT, ELAVL4, HBB, LINGO2, PRPH, PPP2R2B, PCLO, CTNNA2, NEFL, STMN1, FRMD5, HMGCS1, ARHGEF28, SYT1, CD24, FGF14, ALK, SCG2, HBG2, NEGR1, SLC35F1, RBFOX1, MAPT, HBG1, NEFM, KCNIP4, HS6ST3, DLGAP2, NRG1, ANK2, KLHL13, HSPB1, DMD, RIMBP2, SV2C, CCSER1, HSPH1, NRXN1, SORCS1, SLC5A7, CRABP1, BEX1, PENK, CHRNA7, KIF21A, PRUNE2, SNAP25, UCHL1, IQCJ-SCHIP1, CD9, TUBB2A, S100B, FGF13, CNTN5
Column: 42003_2024_6111_MOESM4_ESM.xlsx-Sheet1-Unnamed_16

Genes (96): CD151, FOXP1, KRT18, C3, S100A10, TENM2, TM4SF1, GJA1, CADPS2, CADM2, NRP2, PLAC9, GPM6A, CRIP1, NET1, SLC39A8, ALCAM, FGF9, SULF1, PLOD2, FRAS1, ERBB4, CFI, PTPRQ, MT2A, BNC2, KCNIP4, KLK11, GRID2, IGFBP2, DOCK11, PDZRN4, BCAM, TFPI2, SEMA3C, KRT8, CFH, RSRP1, WT1, UPK3B, FLRT2, ALDH1A2, CLIC3, PLCL1, HHIP, CACNA2D3, IGFBP4, COBLL1, NPDC1, TIMP1, CD9, CLDN15, KRT19, PODXL, ADAMTS9, KCNT2, ADIRF, PTGIS, HP, ITLN1, FNDC1, DPP4, PKHD1L1, RGS6, EFEMP1, TNNT1, CDON, TMTC2, SBSPON, PLCB1, MT1E, SPOCK2, SOX5, LGALS3, SVIL, RARRES1, GADL1, C19orf33, MSLN, CRIM1, ELN, CTNNA3, WNT2B, COL18A1, SLPI, EZR, MACROD2, IGFBP5, PLA2G2A, PRG4, SEMA3B, PDZK1IP1, CFB, PTPRF, NHERF1, PHACTR1
Column: 42003_2024_6111_MOESM4_ESM.xlsx-Sheet1-Unnamed_17

Genes (94): RPS29, RPS15A, RPS24, RPL36A, RPS13, RPS21, RPL6, CD74, RPL22, RPL12, KIAA0408, ID2, FAU, MYL6, RPS6, RPS18, PLP1, RPS3, RPL37A, CLU, RPL37, RPS12, MYLK, RPL41, MT1X, DDIT4, SRP14, RPL34, RPS9, RPL11, EEF1B2, ACTG2, RPLP1, MFAP2, RPL35A, HINT1, UXT, C16orf89, ATP5MG, TOMM7, RPL17, RPS27, RPL38, RAB34, RPL18A, RPL30, LMCD1, IGF1, SOSTDC1, CES1, COMMD6, NUPR1, RPL10A, TYRP1, RPS8, RPL9, COXFA4, TAGLN, CSRP2, S100A9, RPL24, RPS2, RPS23, RPS25, ALDH2, TMSB15A, RPL23, RPL7A, LXN, RPL36, FLRT2, RPS27A, ACTA2, RPL26, HHIP, RPS19, STX8, RPS4X, RPL32, RPL18, RBP1, DNAJB1, RPL27A, RPS14, S100A13, RPL23A, COX7C, RPS3A, RPL5, RPL7, RPL10, RPS5, RPL39, RPL29
Column: 42003_2024_6111_MOESM4_ESM.xlsx-Sheet1-Unnamed_18

Genes (97): EMP2, MT1X, HHIP, PALLD, FLRT2, SELENOM, H2AZ1, IL11RA, MYH11, NEXN, DDIT4, TMSB4X, CRIP1, FGF18, ACTG2, PDLIM3, ACTA2, KCNMB1, HSPB1, TSGA10IP, GREM2, IGF1, GEM, CSRP2, LMNA, TAGLN, SVIL, NUPR1, CRYAB, BTG3, MYL9, STX8, FILIP1L, PLP1, MYLK, CLU, ATF3, DUSP2, ADAMTS1, GADD45G, PLPP1, CKB, CDKN1A, COL4A5, SCUBE1, NENF, ARL4A, COXFA4, TSC22D1, CNN1, KIAA0408, MYL6, RHOB, GADD45B, HSPB6, SBSPON, IGFBP5, WSB1, FNDC1, COL4A6, SPARCL1, RAMP1, ZFYVE21, NDUFS5, CD82, ID2, LMOD1, TACC2, FBXO32, CSRP1, LTBP1, CD9, S100A9, TERF1, MFAP4, CCDC107, MGAT4C, GATA5, NSMCE4A, CDKN1C, TPM2, SEMA3E, ABI3BP, HPSE2, LGALS3, PTGDS, PPP1R1B, HSPB8, SLMAP, ZFP36L2, ACTC1, TGFBR3, COX6A1, SYNPO2, CRIP2, DSTN, DES
Column: 42003_2024_6111_MOESM4_ESM.xlsx-Sheet1-Unnamed_19

Genes (98): PDZRN3, ZNF385D, RBMS3, PTPRM, KLF12, H2AC6, LUZP2, RORA, BAZ2B, PRICKLE2, FOXP2, CACNB2, NAALADL2, NCAM1, UNC13C, NKAIN2, ADGRB3, PIEZO2, ROBO2, COLEC12, THSD4, TSHZ2, SETBP1, SSBP2, MEIS1, FMNL2, TMEM132C, TMTC2, ADAMTS6, LSAMP, PLXDC2, NFIA, PBX3, PCDH7, MAGI2, ZFAND3, FBXL7, SNED1, MAML3, MBD5, IMMP2L, TTC28, COL4A5, GHR, RARB, AUTS2, SLC4A4, DIAPH2, MSI2, DACH2, TCF12, CCBE1, SEMA3C, GPC6, HPSE2, ADGRL3, ZBTB20, PARD3B, BNC2, PTPRG, BRINP3, FAT3, ATRNL1, ABI3BP, ARHGAP28, FAT4, ROR2, TRPS1, DACH1, ROR1, RNF150, AFF3, ROBO1, SYT1, EXOC4, MAML2, HHIP, NALF1, ZFPM2, EYA4, MYOCD, PDE4D, ZEB1, COL24A1, ST6GALNAC3, LPP, SIK3, PRDM6, SEMA3A, FNDC3B, LDLRAD4, YAP1, PLPPR4, SOX5, FLRT2, ZNF536, LRMDA, ITGA9
Column: 42003_2024_6111_MOESM4_ESM.xlsx-Sheet1-Unnamed_20

Genes (99): HRH2, SPARC, GJA4, ITM2C, ID1, PDGFRB, ALDH1A2, LHFPL6, CD248, GAS6, RGS5, TFPI, PLAC9, CTSC, MCAM, ANXA2, STING1, SULT1E1, RERG, PPP1R14A, COXFA4L2, ZFP36L1, ARHGAP29, PHLDA1, LGALS1, IFITM2, NR2F2, RFTN1, PDLIM1, LAMC3, STOM, DLC1, TPPP3, FAM162B, ARHGDIB, KLF6, TM4SF1, GRP, ESAM, MFGE8, EPS8, EGFL6, LAMB1, SLC2A3, PCOLCE, PERP, RGS3, OLFML3, EDNRA, GUCY1B1, IGFBP3, MT2A, TRPC6, NOTCH3, CLIC1, ATP1B2, EZR, MEF2C, AOC3, RASL11A, PCDH18, RASL12, IGF2, PTN, TESC, ITGA4, GPX3, SEPTIN11, SEPTIN7, TAGLN2, CCDC102B, FABP5, OLFML2B, TCIM, GPM6B, THY1, FOXS1, VAMP5, BGN, IFITM3, MOCS1, IGFBP7, TIMP3, TJP1, ID3, DBNDD2, SPRY1, HEYL, H2AJ, ANXA6, SEPTIN4, MEST, HIGD1B, LPL, S100A11, COX4I2, MYO1B, MGP, RGS16
Column: 42003_2024_6111_MOESM4_ESM.xlsx-Sheet1-Unnamed_21

Genes (95): GPC5, LHFPL6, SEMA5B, LAMB1, TJP1, PLCL1, MAP2, MLLT3, PLCB1, RBFOX1, RFTN1, ADAMTS9, MAP4K3, ROCK2, PDGFRB, HMCN1, ENOX1, NBEA, AUTS2, CNTN4, ARHGAP42, DGKG, SLIT2, ESRRG, ITGA4, DLC1, SLC8A1, ARHGAP26, PRKG1, PTEN, FRMD4B, SLIT3, SOX5, NCALD, PDE3A, SGIP1, CRIM1, ADARB2, PDLIM5, RAPGEF5, SLC35F1, GRK3, MYO1B, ZSWIM6, GAB1, PLCE1, INPP4B, ITGA1, DOK6, EBF1, LRRTM4, TACC1, PRKCA, DENND2A, GRK5, ADAMTSL3, EPAS1, SAMD5, MAP4K4, SEMA5A, CNNM2, ANO6, ALDH1A2, KCNQ5, NTRK3, NPR3, MAN2A1, AGAP1, CTNNA3, SCN7A, RYR2, MEF2C, UNC5C, DGKH, SLC38A2, PEAK1, ARHGAP32, ABCC9, CCDC102B, FRMD4A, APBB2, ARHGEF12, UBE2E2, PREX2, TRPC6, RNF152, COL4A1, SLC2A3, EPS8, UTRN, PAG1, SH3KBP1, FRY, GUCY1A2, COL4A2
Column: 42003_2024_6111_MOESM4_ESM.xlsx-Sheet1-Unnamed_22

Genes (99): ERBB4, INHBA, FRY, HEY2, ELN, CXCL12, ZFP36, CD9, KANK1, CCN2, SLIT3, DSTN, PLAC9, TINAGL1, DMD, MGP, ADIRF, AOC3, PDE3A, JAG1, PDLIM1, ANOS1, NTF3, MYOM2, CSMD1, TGM2, SLC8A1, TAGLN, SORBS2, ISYNA1, CSRP1, CRIM1, CRYAB, RCAN2, IER3, CDKN1A, PLA2G2A, PLA2G5, GSN, NET1, ACTN4, HCFC1R1, BCAM, CSRP2, PI15, MEF2C, PLN, MAP3K7CL, CCN1, PPP1R14A, MUSTN1, GLP1R, ATF3, KCNA5, ADAMTSL1, NIBAN1, SERPINI1, CDH13, ACTA2, RERGL, JUN, CTNNA3, PDLIM5, ZFHX3, CAV2, THSD4, PTN, MGST3, IL33, MCAM, MSRB3, MTHFD2, SORBS1, COL8A1, IL17B, MYL9, MFGE8, ARHGEF7, SUSD5, CRIP1, IGFBP7, LBH, ALDH1A2, MYH11, SOD3, B3GNT2, CAVIN1, CACNA1C, NTRK3, CNNM2, ANTXR1, PPP1R15A, FRZB, CAVIN3, FOS, TPM2, FBLN5, HMCN1, FOSB
Column: 42003_2024_6111_MOESM4_ESM.xlsx-Sheet1-Unnamed_23

Genes (98): MCM7, STMN1, COX4I2, MIF, TMSB15A, HMGN2, CENPU, PGAM1, NME1, NME2, CKS1B, CDK4, IDH2, PKMYT1, HSPE1, ID1, ZWINT, DEK, MCM4, TUBB, HSP90AA1, TYMS, DNMT1, LSM4, SNRPD1, DNAJB1, GAPDH, MEST, TMSB10, CFL1, PCLAF, SMC2, RPA3, SMC4, TUBA1B, PTTG1, CDC45, CTSC, H4C3, CKS2, PFN1, FABP5, RANBP1, APOE, PTN, GINS2, MCM3, CENPF, AHCY, FOS, LDHA, CENPW, PCNA, TOP2A, AP2S1, LMNB1, ID3, TPI1, MCM2, HSPA8, CLSPN, YBX1, SNRPB, DHFR, CENPM, H2AZ1, DCTPP1, CENPK, THY1, NASP, CDCA7, RRM2, JUN, SLC25A5, HSPA1B, DUT, ENO1, MCM5, HSPA5, MAD2L1, MCM6, UBE2C, MTHFD1, SULT1E1, RGS2, HELLS, HMGB2, TK1, GGH, RNASEH2A, HMGB1, IGF2, RAN, DUSP1, PKM, PPIA, CDK1, UHRF1
Column: 42003_2024_6111_MOESM4_ESM.xlsx-Sheet1-Unnamed_24

Genes (98): RGS5, MT2A, S100A13, CD34, UBC, SPARCL1, SOX7, TSC22D1, TBX3, FCN3, EDN1, ICAM2, MAGED2, CA4, GBP4, HLA-C, CDC42EP1, EGFL7, NEURL1B, HLA-B, HPGD, RHOB, CYB5A, CDH5, SOCS3, ADM, SH3BP5, PCDH17, CARHSP1, CALM1, TMEM37, ANXA1, CLEC3B, EGLN3, HSPA1A, MARCKSL1, BST2, PRMT1, ARHGAP18, CLEC2B, CETP, FOXF1, LRATD1, VAMP5, PRX, IFI27, ADORA2A, APLNR, CAV1, EFNB1, DNAJB1, PLK2, IL32, C1orf54, PRCP, IL33, PLAT, TMSB4X, LXN, ESAM, RNASE1, SERPINH1, KIT, SLC2A1, SERTAD1, ZFP36, RAMP2, EPAS1, HSPA1B, TCIM, CCND1, BTNL9, RALA, B2M, SERPINE1, CLEC14A, CLIC1, SPARC, CAV2, CCDC85B, LEPROTL1, APCDD1, TMEM88, IGFBP2, BAG3, CCL2, RGCC, CA2, HSPA6, ANGPTL4, RAMP3, ITM2A, DUSP6, ACVRL1, CD93, N4BP3, HES1, PFN1
Column: 42003_2024_6111_MOESM4_ESM.xlsx-Sheet1-Unnamed_25

Genes (93): ARIH1, ZSWIM6, AFF3, FMNL2, CDH13, COBLL1, ERBIN, NOSTRIN, SH3RF3, ANO2, AGAP1, PRKCH, CTNND1, MGAT5, TIAM1, PRICKLE2, PITPNM2, ZFAND3, PARD3, KIF13A, CEMIP2, KHDRBS2, RAPGEF4, PDE3B, ZEB1, ARHGEF12, STK3, PKP4, COL4A1, FGD4, NRP1, NTRK2, SAMD12, PHACTR1, TTC28, FNDC3A, ADAMTSL1, DGKH, GALNT18, AFF1, STARD13, ADGRL2, HIVEP2, GRK5, KIAA1217, JAM3, PPP2R5A, DISP1, MEF2A, BRAF, FLI1, IGF2BP2, CRIM1, THSD4, KIT, PRKCE, UBR1, CD109, BMPR2, CBLB, TJP1, PLEKHG1, TNFRSF10D, NEDD4L, RAPGEF2, NCKAP5, BAZ2B, EDIL3, PTPRG, CREB5, PCDH17, KITLG, LDB2, FLT1, MBOAT2, HECW2, CCNY, SORBS1, CADPS2, ARHGEF3, HDAC4, TCF4, RGS6, QKI, DGKE, ADGRL3, HIPK2, GAS2L3, RAPGEF5, DOCK4, MEIS1, DACH1, PTPRM
Column: 42003_2024_6111_MOESM4_ESM.xlsx-Sheet1-Unnamed_26

Genes (100): LY96, TBX1, CTSL, S100A16, LAPTM5, PRDX1, NDUFS7, NUPR1, SERPING1, DYNLL1, PLAAT3, REXO2, ARL4A, B2M, FTL, IGFBP7, LIMS1, CD151, TXNIP, SCN3B, POLR2L, NDUFB2, CTHRC1, IGF1, RNASEK, PGM5, PLAAT4, CRACR2B, TXN, PRSS23, APOD, NNMT, FTH1, CD59, NR2F2, CSTB, TIMP1, CYTL1, STAB2, RBP1, CLU, PPP1R2, UQCR11, PLSCR4, MMRN1, NTS, LOX, CD9, DKK3, CCL14, NRP2, ARL6IP1, AKAP12, COX4I1, TFPI, PTX3, SH3BGRL3, SHC1, GYPC, LGALS3, PKHD1L1, ATP5F1E, HLA-A, ECSCR, FABP5, MPP7, PPFIBP1, HEBP1, RAB11FIP1, S100A10, ANXA2, CTSD, ARRDC2, PROX1, EPHX1, GNG11, ATP6V0E1, FXYD6, CST3, TSPAN4, FLT4, LYVE1, PTPRE, IGFBP5, TFF3, ADIRF, PDPN, CCL21, MGST2, GFUS, CTSH, DAB2, PCBD1, HINT1, GJA1, SNCG, GMFG, HSPB1, RAB11A, TSHZ2
Column: 42003_2024_6111_MOESM4_ESM.xlsx-Sheet1-Unnamed_27

Paper: PMC11001898 (part 1 of 2)
